Paper: PMC6260848
Source: Rummagene, which extracts columns of genes from supplementary tables. Genes are given as human symbols even where the study used another organism, and not in the table's order.

Column: 12974_2018_Article_1363.nxml--Gene
Caption: Total RNA (**1**)  Primers used in RT-PCR reactionsTNF-αiNOSIL-1βIL-6COX-2TLR2MMP-1MMP-2MMP-3MMP-8MMP-9MMP-13PPARγHO-1NQO1CatalaseMnSODNrf2c-JunGAPDH
Genes (12): HMOX1, MMP13, MMP2, IL6, GAPDH, MMP9, PTGS2, TLR2, MMP3, NQO1, MMP8, JUN
